Gene lists read by software from the paper's tables and supplementary files (Rummagene). Names were converted to human gene symbols, whatever the organism studied; row order is not kept.

Genes (23): ADM, AMBP, AXIN1, BCR, CCL7, CCL8, CD40, CXCL8, HAVCR1, ICA1, IKBKG, IL17F, LRP1, MLN, MMP12, PPP1R12A, PPP1R9B, PRSS8, SCG3, SH2B3, TMPRSS15, TNFAIP8, TREM2
Column: 12935_2025_4067_MOESM1_ESM.pdf-0-Unnamed_0

Genes (30): BANK1, BGN, CEP20, CLIP2, CPE, CXCL17, DAG1, EDA2R, EPO, FABP9, FAM3B, HCLS1, IL15RA, IL18, LAT2, LYN, LYPD8, MSRA, MYO9B, NCK2, OMG, PLXNA4, PTPN6, RAD23B, REG4, RRM2, SORCS2, SORD, STX16, VPS53
Column: 12935_2025_4067_MOESM1_ESM.pdf-1-IL7

Genes (25): BCR, CA14, CCL3, CCN1, CD84, CLEC4C, CXCL9, DCBLD2, DECR1, ENPP7, F2R, FGF21, FLT3LG, GZMB, HAVCR1, HTRA2, MME, MMP12, MPIG6B, SAMD9L, SEZ6L, SLC39A5, STX4, TBL1X, TREM2
Column: 12935_2025_4067_MOESM1_ESM.pdf-2-NELL2

Genes (30): ADGRG1, ANKRD54, BACH1, BANK1, CLIP2, CXCL9, DGKZ, FABP9, FLT3LG, FSTL3, ICA1, KLRB1, KLRD1, LAT2, LRIG1, MAPK9, MEPE, MLN, MME, MMP10, MYO9B, PRSS8, RIGI, RP2, SCG3, SLAMF8, SPINK6, SPRY2, TPT1, VPS53
Column: 12935_2025_4067_MOESM1_ESM.pdf-3-CLEC4C

Genes (22): ACTN4, AIF1, AMBN, ATOX1, C4BPB, CCL7, CNPY4, COL9A1, FIS1, HAVCR1, ICA1, IFNLR1, IL17C, KDR, LGALS7B, LHB, MIA, MLN, PRSS8, PVALB, RABGAP1L, SCG3
Column: 12935_2025_4067_MOESM1_ESM.pdf-4-DSG4

Genes (8): ATP5IF1, CXCL17, HCLS1, INPP1, LYPD3, MME, PSPN, SEZ6L2
Column: 12935_2025_4067_MOESM1_ESM.pdf-5-MEGF10

Genes (7): APP, CEBPB, IFNG, IL1B, IL6, MYD88, TLR4
Column: 12935_2025_4067_MOESM1_ESM.pdf-6-Upstream

Genes (27): ADGRG1, ADM, AGER, AGRN, AIF1, ANGPTL4, AREG, ARG1, BACH1, BANK1, BTN3A2, C1QA, CALB1, CASP2, CASP8, CCL11, CCL13, CCL17, CCL20, CCL22, CCL23, CCL25, CCL26, CCL28, CCL3, CCL4, CCL7
Column: 12935_2025_4067_MOESM1_ESM.pdf-21-ADAMTS8

Genes (27): CEACAM1, CEACAM5, CEP85, CLIP2, CRIM1, CRLF1, CSF1, CSF3, CTSC, CTSV, CXADR, CXCL1, CXCL10, CXCL12, CXCL17, CXCL3, CXCL6, CXCL8, CXCL9, DCTN2, DECR1, DLL1, EGF, ENTPD2, ERBB2, ESM1, RIGI
Column: 12935_2025_4067_MOESM1_ESM.pdf-21-CDKN1A

Genes (27): GMPR, GZMA, GZMB, HBEGF, HLA-DRA, HSPA1A, ICOSLG, IFNG, IFNGR1, IGF1R, IKZF2, IL10, IL10RA, IL11, IL12B, IL12RB1, IL13, IL13RA1, IL15, IL15RA, IL17A, IL17D, IL17RB, IL18, IL18R1, IL1B, IL36R
Column: 12935_2025_4067_MOESM1_ESM.pdf-21-GFAP

Genes (27): IRAK1, ITGA6, ITGAV, ITGB7, JUN, KDR, KRT19, KYNU, LAG3, LAMP3, LAP3, LAT2, LGALS9, LIFR, LY75, LYN, MANF, MERTK, METAP2, MMP1, MMP10, MMP12, NAMPT, NBN, NCF2, NDUFS6, NFKBIE
Column: 12935_2025_4067_MOESM1_ESM.pdf-21-IL7

Genes (27): POLR2F, PRKCQ, PRSS8, PTPN6, PTX3, RARRES1, SAMD9L, SCLY, SIGLEC10, SLAMF1, SLAMF7, SMAD1, SPON1, TGFB1, TGFBR2, TIMP3, TLR3, TNF, TNFRSF11A, TNFRSF11B, TNFRSF12A, TNFRSF14, TNFSF10, TNFSF11, TNFSF12, TNFSF13, TP53
Column: 12935_2025_4067_MOESM1_ESM.pdf-21-PNPT1

Genes (7): CCN2, CD200, CD27, CD276, CD33, CD38, CD4
Column: 12935_2025_4067_MOESM1_ESM.pdf-22-CCL8

Genes (7): F3, FASLG, FCGR2B, FGF2, FLT1, FLT4, FOXO1
Column: 12935_2025_4067_MOESM1_ESM.pdf-22-F2R

Genes (7): IL2, IL22RA1, IL2RB, IL32, IL3RA, IL4, IL4R
Column: 12935_2025_4067_MOESM1_ESM.pdf-22-IL1RN

Genes (7): OGFR, OSM, PAPPA, PDCD1, PDCD1LG2, PDGFB, PDGFC
Column: 12935_2025_4067_MOESM1_ESM.pdf-22-NTF4

Genes (7): TREM2, TRIM21, VEGFA, VEGFC, WNT9A, XCL1, ZBTB16
Column: 12935_2025_4067_MOESM1_ESM.pdf-22-TRAF2

Genes (10): ADM, CCL7, CCL8, CD40, CXCL8, IL15RA, IL7, MMP12, PRSS8, TREM2
Column: 12935_2025_4067_MOESM1_ESM.pdf-23-Unnamed_0

Paper: PMC12648901
